Gene lists read by software from the paper's tables and supplementary files (Rummagene). Names were converted to human gene symbols, whatever the organism studied; row order is not kept.

Genes (952): A1BG, A2M, AAMDC, AARS1, ABHD14B, ACAA2, ACADM, ACADVL, ACAN, ACAT1, ACE, ACO1, ACO2, ACP1, ACTB, ACTBL2, ACTG1, ACTN1, ACTN4, ACTR1A, ACTR2, ACTR3, ADAR, ADD1, ADD3, ADH5, ADIRF, AFM, AGRN, AGT, AHCY, AHNAK, AHSG, AK1, AK3, AKAP12, AKR1A1, AKR1B1, AKR7A2, ALAD, ALB, ALDH1A1, ALDH1A3, ALDH2, ALDH6A1, ALDH7A1, ALDH9A1, ALDOA, ALDOC, ALPL, AMBP, ANKFY1, ANKMY1, ANPEP, ANXA1, ANXA11, ANXA3, ANXA4, ANXA5, ANXA6, ANXA7, APCS, APEH, APMAP, APOA1, APOA2, APOA4, APOC1, APOC2, APOC3, APOD, APOE, APOH, APOL1, APOLD1, APOO, APRT, ARCN1, ARF4, ARHGAP1, ARHGDIA, ARHGDIB, ARL15, ARL3, ARL6IP5, ARPC1A, ARPC2, ARPC3, ARPC4, ASAH1, ASPN, ATIC, ATL3, ATP1B1, ATP1B3, ATP5F1A, ATP5F1B, ATP5F1D, ATP5ME, ATP5MF, ATP5PD, ATP5PF, ATP6V1B2, AZGP1, B2M, BANF1, BASP1, BAX, BCAM, BCAP31, BDH2, BGN, BLVRA, BLVRB, BPGM, BSG, BST1, C1QBP, C1R, C1S, C2, C3, C4A, C4B, C4BPA, C5, C7, C8B, C9, CA1, CA2, CACNA2D2, CADM1, CALD1, CALM1, CALR, CALU, CAND1, CANX, CAP1, CAPG, CAPN1, CAPN2, CAPNS1, CAPS, CAPZA1, CAPZA2, CAPZB, CAST, CAT, CAV1, CAVIN1, CBR1, CBX3, CCDC124, CCDC158, CCS, CCT2, CCT3, CCT4, CCT5, CCT6A, CCT7, CCT8, CD14, CD44, CD59, CD74, CD81, CD99L2, CDC42, CDH11, CDH13, CDH26, CDK5RAP3, CDS2, CDV3, CFB, CFH, CFI, CFL1, CFL2, CHMP6, CHP1, CIRBP, CKAP4, CKB, CLEC11A, CLEC3B, CLIC1, CLTB, CLTC, CLU, CNDP2, CNN2, CNN3, CNP, COL14A1, COL15A1, COL18A1, COL1A1, COL1A2, COL21A1, COL28A1, COL3A1, COL4A1, COL4A2, COL6A1, COL6A2, COL6A3, COL8A2, COPA, COPB2, CORO1B, COTL1, COX18, COX6B1, CP, CPA6, CPB2, CPNE1, CPNE3, CPPED1, CPXM1, CRABP1, CRABP2, CRK, CROCC, CRYAB, CRYL1, CRYZ, CSRP1, CSRP2, CSTB, CTNNA1, CTNNB1, CTNND1, CTSB, CTSD, CTSZ, CTTN, CYB5A, CYB5B, CYB5R2, CYB5R3, CYP1B1, DAD1, DARS1, DAZAP1, DBI, DBN1, DBNL, DCN, DCTN1, DCTN2, DCTN3, DDAH1, DDAH2, DDOST, DDRGK1, DDX1, DDX17, DECR1, DIABLO, DKK3, DLG3, DLST, DNAJB1, DNPH1, DPT, DPYSL2, DPYSL3, DSPP, DSTN, DUT, DYNC1H1, DZIP1, ECH1, ECHS1, ECI1, ECM1, EEF1B2, EEF1D, EEF1E1, EEF1G, EEF2, EFEMP1, EFEMP2, EHD2, EHD4, EIF3A, EIF3E, EIF4A1, EIF4A2, ELAVL1, ELOB, ELOC, EMILIN1, EMILIN2, EML2, EML4, ENO1, ENO2, ENOPH1, ENPEP, EPB41L3, EPHX1, ERAP1, ERH, ERLIN2, ERP29, ERP44, ESD, ESYT1, ETFB, ETHE1, EZR, F2, F9, FABP5, FAM20C, FARP1, FARSA, FAU, FBLN1, FBLN2, FBN1, FBN2, FBXO2, FER1L6, FERMT2, FETUB, FGA, FGB, FGG, FH, FHL1, FIS1, FKBP10, FKBP1A, FKBP7, FLNA, FLNB, FLNC, FLOT1, FMOD, FN1, FSCN1, FTH1, FTL, FUBP1, G6PD, GANAB, GAPDH, GART, GC, GDI1, GDI2, GET3, GGT5, GJA1, GLIPR2, GLO1, GLOD4, GMFB, GNA13, GNAQ, GNAS, GNB1, GNG2, GOLIM4, GOLM1, GOT1, GOT2, GPC4, GPI, GPX1, GPX3, GRHPR, GSN, GSR, GSS, GSTM2, GSTM3, GSTO1, GSTP1, H1-0, H1-10, H1-2, H4C1, HAAO, HADHA, HADHB, HAPLN1, HBA1, HBB, HBD, HDGF, HDHD2, HDLBP, HEBP1, HEBP2, HIBADH, HINT2, HLA-A, HNMT, HNRNPA2B1, HNRNPA3, HNRNPC, HNRNPD, HNRNPH3, HNRNPK, HNRNPM, HNRNPR, HNRNPU, HP1BP3, HPX, HRG, HSD17B10, HSP90AA1, HSP90AB1, HSP90B1, HSPA12A, HSPA1A, HSPA2, HSPA5, HSPA8, HSPA9, HSPB1, HSPD1, HSPE1, HSPG2, HYOU1, ID3, IDH1, IGFALS, ILF2, ILF3, IMMT, IMPA1, INF2, IQGAP1, ISG15, ISYNA1, ITGA1, ITGA2, ITGA6, ITGB1, ITGB4, ITIH1, ITIH2, ITIH3, ITIH4, JMJD7, KANK2, KATNAL2, KCTD12, KDELR3, KHSRP, KNG1, KPNB1, KRT1, KRT10, KRT14, KRT16, KRT2, KRT5, KRT9, KTN1, L1CAM, L1TD1, LAMA4, LAMA5, LAMB2, LAMC1, LAMP1, LAMP2, LANCL1, LAP3, LASP1, LBP, LDHA, LDHB, LEMD2, LGALS1, LGALS3, LGALS3BP, LIMCH1, LIMS1, LMNA, LMNB1, LMNB2, LRG1, LRP1, LRRC59, LSAMP, LSM2, LSM3, LSM8, LTA4H, LTBP1, LUM, LXN, LYZ, LZIC, MACROH2A1, MACROH2A2, MANF, MAP1A, MAP1B, MAP4, MAPK1, MAPK1IP1L, MARCKS, MBP, MDH1, MDH2, MECP2, MELTF, MEPE, MGST3, MIF, MME, MPST, MPZ, MRC2, MSN, MT-CO2, MTAP, MTHFD1, MTPN, MVP, MYH10, MYH11, MYH14, MYH9, MYL3, MYL6, MYL9, MYLK, MYO6, MYOF, NACA, NAP1L1, NAP1L4, NAPG, NAXE, NCAM1, NDRG1, NDRG2, NDUFA5, NDUFS3, NDUFS7, NDUFV2, NEFH, NEFL, NEFM, NEGR1, NENF, NES, NIBAN2, NID1, NID2, NIT2, NME3, NPM1, NPTN, NSFL1C, NT5E, NUCB1, NUCB2, NUCLEOLIN, NUDT4, NUDT5, NUMA1, NUTF2, OGN, OLFM1, OLFML1, OLFML3, OMD, OPA1, ORM1, ORM2, OSTF1, OTUB1, P3H1, P4HB, PA2G4, PABPN1, PAFAH1B1, PAFAH1B2, PAICS, PALLD, PALM, PARK7, PARP1, PARVA, PCBP1, PCBP2, PCK2, PCMT1, PCOLCE, PCYOX1, PDCD4, PDCD5, PDCD6, PDCD6IP, PDGFRB, PDHA1, PDHB, PDIA3, PDIA4, PDIA6, PDLIM1, PDLIM5, PDLIM7, PEA15, PEBP1, PEPD, PFDN2, PFDN6, PFKL, PFKM, PFN1, PFN2, PGD, PGK1, PGLS, PGLYRP2, PGM1, PGM2, PGM3, PGRMC1, PGRMC2, PHB1, PHB2, PHGDH, PHYHD1, PKM, PLCD1, PLEC, PLG, PLIN3, PLPP3, PLS3, PLXNB2, PML, POLDIP3, POLR1C, PON1, POSTN, PPA2, PPIA, PPIB, PPIL3, PPP1CB, PPP1R7, PPP2R1A, PPP3R1, PPP5C, PRDX1, PRDX2, PRDX3, PRDX4, PRDX5, PRDX6, PRELP, PREP, PRKAR1A, PRKAR2A, PRKCSH, PROS1, PRPF4, PRPF8, PRPH, PRX, PRXL2A, PSAP, PSIP1, PSMA2, PSMA3, PSMA4, PSMA5, PSMA6, PSMB1, PSMB10, PSMB6, PSMB8, PSMC2, PSMC3, PSMC4, PSMC5, PSMC6, PSMD1, PSMD11, PSMD4, PSMD5, PSME1, PSME2, PTBP1, PTGES3, PTMA, PTMS, PTN, PTPA, PTX3, PURA, PYGB, PYGL, RAB10, RAB14, RAB5B, RAB7A, RACK1, RAD23A, RAD23B, RAN, RAP2B, RBP1, RBP4, RCN1, RCN3, RCOR2, RDX, RECK, RFTN1, RNH1, RNPEP, RPL12, RPL13, RPL14, RPL17, RPL18, RPL18A, RPL22, RPL23A, RPL24, RPL27, RPL27A, RPL30, RPL34, RPL36, RPL4, RPL5, RPL6, RPL7, RPL7A, RPLP1, RPLP2, RPN1, RPN2, RPS12, RPS13, RPS16, RPS18, RPS2, RPS20, RPS25, RPS28, RPS3, RPS3A, RPS4X, RPS5, RPS6KA3, RPS7, RPS8, RPS9, RPSA, RRAS, RRBP1, RSU1, RTCB, RTN4, RTRAF, RUVBL2, S100A10, S100A11, S100A13, S100A16, S100A4, S100A6, S100A8, S100A9, S100B, SACM1L, SAMHD1, SCARB2, SCFD1, SCIN, SCRN2, SDHA, SEC22B, SELENBP1, SERPINA1, SERPINA3, SERPINA4, SERPINA5, SERPINA6, SERPINA7, SERPINB1, SERPINB6, SERPINB9, SERPINC1, SERPIND1, SERPINF1, SERPINF2, SERPING1, SERPINH1, SF3A1, SFPQ, SFXN3, SGCD, SH3BGRL, SH3BGRL3, SHBG, SKP1, SLC20A2, SLC25A12, SLC25A3, SLC44A1, SLC4A1, SNCA, SNRPD1, SNRPD3, SNU13, SOD1, SOD2, SON, SORBS1, SORBS2, SPON1, SPTA1, SPTAN1, SPTB, SPTBN1, SRI, SRP14, SRSF3, SRSF7, SSB, SSBP1, SSR1, STAT1, STAT3, STIP1, STOM, STOML2, STX7, SUB1, SYAP1, SYNM, SYNPO2, SYPL1, TAGLN, TAGLN2, TALDO1, TARDBP, TBCA, TBCB, TCP1, TDRD7, TF, TFG, TGFBI, TGM2, THY1, TIMM13, TIMM8A, TIMP2, TINAGL1, TJP1, TKFC, TKT, TLN1, TLN2, TMC5, TMEM109, TMEM119, TMEM43, TMSB10, TMSB4X, TMT1A, TNC, TNN, TNS1, TPD52L2, TPI1, TPM1, TPM2, TPM3, TPM4, TPP1, TPR, TPT1, TRA2B, TRAF6, TRAPPC3, TRIM2, TRIM25, TRIM28, TRIM64B, TSC22D1, TSN, TTR, TUBA1C, TUBA4A, TUBB, TUBB2A, TUBB2B, TUBB6, TUBB8, TUFM, TXN, TXNDC17, TXNDC5, TYMP, UBA1, UBA6, UBLCP1, UCHL1, UGDH, UQCRC1, UQCRC2, USP14, USP5, UTRN, VASN, VAT1, VBP1, VCAN, VCL, VCP, VDAC1, VDAC2, VILL, VIM, VPS35, VTN, VWA1, VWF, WDR1, WHAMM, XRCC5, XRCC6, YWHAB, YWHAE, YWHAQ, YWHAZ, ZC3H8, ZFHX4, ZYX
Column: 784_2021_3962_MOESM1_ESM.xlsx-Table1-Unnamed_5
Caption: PANTHER database [20] (see Figs. 2, 4, and 6). In Table 1 (in the **supplement**)  (XLSX 548 kb)

Paper: PMC8602158
